Paper: PMC7512049
Source: Rummagene, which extracts columns of genes from supplementary tables. Genes are given as human symbols even where the study used another organism, and not in the table's order.

Column: 13040_2020_Article_225.nxml--Target
Caption: The network topology analysis showed the network parameters with targets (Table **1**)  Top 30 in network ranked by Degree methodMCL1MGAMP2RY12PARP1GRM5CXCR1CCR2HSPA5CTSDADRA2CXIAPLCKABCB1GRM2EZH2
Genes (15): ACE, AGTR1, BCL2L1, BDKRB2, CASP3, CASP8, CCR5, EGFR, ESR1, F2, FPR2, HDAC1, HPGDS, MPO, STAT3

Column: 13040_2020_Article_225.nxml--Target_1
Caption: The network topology analysis showed the network parameters with targets (Table **1**)  Top 30 in network ranked by Degree methodMCL1MGAMP2RY12PARP1GRM5CXCR1CCR2HSPA5CTSDADRA2CXIAPLCKABCB1GRM2EZH2
Genes (15): ABCB1, ADRA2C, CCR2, CTSD, CXCR1, EZH2, GRM2, GRM5, HSPA5, LCK, MCL1, MGAM, P2RY12, PARP1, XIAP
